Paper: PMC3919499
Gene lists read by software from the paper's tables and supplementary files (Rummagene). Names were converted to human gene symbols, whatever the organism studied; row order is not kept.

Column: v1.xml-Table_1-Antigen
Genes (6): FCGR1A, IGF1, IGFBP2, IGFBP3, IGFBP5, IGFBP6
